Source: Rummagene, which extracts columns of genes from supplementary tables. Genes are given as human symbols even where the study used another organism, and not in the table's order.

Genes (459): NT5E, PAM, TNFRSF25, AATF, ASNS, WDFY2, RIGI, CD1D, PABPN1, FXYD5, KLHL3, MPC1, CRABP1, SSR4, TRAFD1, PCDHA9, STAT6, ARL4C, MVP, CCR1, RAB3GAP1, TKT, PHYH, SP2, HLA-E, SLC15A3, AMBP, PCLO, LYN, ALB, IKBKB, COL5A1, SPON2, PXDN, ISOC1, RBM14, JAML, TIMP2, GAD1, RHOBTB3, WNK1, APRT, RPN1, RAB34, APOE, THEMIS2, PALD1, CYCS, GNAS, SCML1, ARHGEF6, ZBTB43, IRF8, PPFIA1, CEP15, RPS27L, FKBP15, FLT3LG, RGS10, PGLS, CCND2, NLK, TMPRSS4, CASP1, SRR, MFGE8, VASH1, COL8A2, PLAAT4, GABRE, CD47, ZNF253, SETD7, ISLR, GGTA1, TCF3, KRTCAP2, CFB, GPNMB, RNF213, ASAP1, CSF1R, TMC6, HLA-B, ADRA2A, CCL2, VEGFC, STAB1, STK10, PTPN6, CANX, IFNAR1, ATP5F1A, VCAN, ARHGAP1, MALL, JCHAIN, LCP2, DBT, BCKDHB, CTH, TPD52, LDLRAP1, PIGR, GHR, GZMK, MPPED2, GABRP, COL1A1, CEP70, SERPINE2, PTPRC, CHI3L2, GIMAP2, DLAT, PDIA4, LASP1, CXCL1, DOCK2, RPL10, ITM2C, FCER1G, HADHB, MFAP1, CMTM7, MS4A6A, ARHGEF1, GNG7, SIAH2, RPS25, TRIM47, FYB1, ALOX5, C1R, VSIR, RPL35A, COL1A2, MTO1, HLA-DQA1, ADH5, HTR7, CLEC10A, RPL27, LOXL1, LST1, PRUNE1, MYO1F, WFDC2, RPL13A, RPS19, RBCK1, DEGS1, ATP8B2, RGS1, TAPBP, TPSB2, TPM3, LTB, SCN5A, RBP1, FXR1, BTN3A3, MMUT, HLA-DQB1, KNG1, RPS6KA1, COL15A1, BHLHE41, ANTXR2, ANXA2, CD53, C7, LRPPRC, PDE3B, SULT1C2, TPM1, PLOD3, LIG3, VSNL1, IRAK1, ARVCF, PTGER3, ANTXR1, BCL2A1, NUP62, TRPM6, TAGLN, RGS19, TUBA1A, CHRNA3, EMP3, LTBR, DPP3, LPL, VIM, PTS, FDXR, IL17B, HLA-DRB3, CLDN8, TPBG, MYDGF, MYRF, PFN1, SELENBP1, LDLRAD4, CLEC4A, FBXO21, HLA-F, CXCL16, CX3CR1, ADAM8, APLP2, GGT5, NRXN3, CDO1, MRC1, SLAMF8, IRAK2, CORO1A, HLA-DRA, CLDN3, DCBLD2, UAP1, MYOF, FNDC5, FHOD1, ERMAP, NAP1L1, LY75, MAP4, PALM, FGG, HLA-DRB1, C1QB, NFKBIZ, SPARCL1, FAU, ACER3, RBMS3, RTN1, TNFRSF11B, AKNA, PSMB10, PROM1, NUAK1, COXFA4L3, TMED3, ADISSP, FBN1, AUTS2, TYROBP, ADGRG1, FEZ2, TBXAS1, LUM, HIKESHI, NNMT, TAGLN2, INSL3, TMSB10, RPS2, HLA-C, OXCT1, GPR61, HCLS1, PIK3CD, RIN3, STS, TIMP1, SLK, RASSF5, GPX1, HLA-DRB4, PSMB8, PARVG, PSMB9, LAMP1, C1QC, HLA-DPA1, IGL, MMP11, SPON1, RARRES1, PPP1R14A, NUB1, MMP7, GLIPR2, NKG7, HLA-A, AASS, CACNA2D3, RPL35, NF1, FN1, RAB4B, LTF, RAC2, CACNB2, CD69, C1S, HGF, NCF1, IRF9, UBD, IL32, STOML1, NFIX, BIRC3, C4B, PRKAA2, C1QA, FAXDC2, ZIM2, GMFG, IKZF1, MAN2B1, PRB1, HLA-G, ARFGEF3, GZMA, CALU, NEBL, NUDT4, PTPN22, PPP1R14B, SERPING1, ZNF711, ALPK2, RAB31, CXCL14, SELPLG, SLC40A1, CLDN1, RPLP2, POU4F3, HDAC6, COMP, MSR1, AFDN, OAT, BMP7, SKIC8, PLEKHO1, FMO5, VARS2, CELF2, SYNGR2, GNG2, TRB, ITGB2, RTN4, NDUFS1, CDH11, EGF, ITPR3, CMTM3, COX7C, RPL18, KIAA0930, CCNB1IP1, MCAM, QPCT, CD14, ATP5MC3, CD38, TGFBI, RAB33A, GMNN, AP5Z1, GOT2, RRP12, COX7B, MS4A7, CHST15, ADGRE2, ABRACL, SOCS3, AMPD3, PSME2, APBB1IP, AMT, TSPAN7, CD74, ACTN1, LY6E, TBCB, AEBP1, SULF2, ECI2, RUNX3, GABARAPL1, HTATIP2, RAD54L, WDR46, CCL5, SHANK2, SLC16A7, TOX3, MRAS, SAMHD1, SLC1A3, IL4I1, FBXO3, KLF9, FAS, TMPRSS2, LDHB, IL10RA, CST6, AXL, MTR, DOK1, TNC, HLA-DMA, A2M, PTPRE, ABCA5, SHISA5, C4A, MGAT1, COL3A1, PIK3CG, RNASE6, FNBP1, NNT, SNCA, VCAM1, CTHRC1, RPL28, IMPACT, SLC18A2, CLEC7A, EVI2A, PPP1R18, LYZ, ABCC1, TNFAIP2, ESRRG, TREX1, TRIM22, GBP5, CRIP1, P4HB, GRN, HCST, ARHGDIB, NR2F1, CCND3, CXCR4, NEDD4L, ARPC1B, CLIC1, ARHGAP45, CORO1C, RPS10, SYTL2, LAPTM5, ERLIN2
Column: pbio.0020427.st003.xls-985-Unnamed_3
Caption: Of these, 742 genes increase expression with age and 243 decrease expression with age (**Table S3**)  Age-Related Genes (p < 0.001) Arranged by p-Value(135 KB XLS)  Click here for additional data file

Paper: PMC532391
